Paper: PMC8674144
Source: Rummagene, which extracts columns of genes from supplementary tables. Genes are given as human symbols even where the study used another organism, and not in the table's order.

Column: 41586_2021_3767_MOESM6_ESM.xlsx-Table_1_rearranged-Unnamed_16
Caption: This file contains Supplementary Tables 1-13; see main Supplementary Information PDF for table titles and summaries
Genes (5): TYK2, SLC6A20, THBS3, ABO, PPP1R15A

Column: 41586_2021_3767_MOESM6_ESM.xlsx-Supp_Table_2_-_Meta_results-Unnamed_19
Caption: This file contains Supplementary Tables 1-13; see main Supplementary Information PDF for table titles and summaries
Genes (11): KANSL1, IFNAR2, DPP9, ABO, OAS1, ICAM5, CXCR6, CCR3, NXPE3, FOXP4, TMEM65

Column: 41586_2021_3767_MOESM6_ESM.xlsx-Supp_Table_2_-_OLD-Unnamed_11
Caption: This file contains Supplementary Tables 1-13; see main Supplementary Information PDF for table titles and summaries
Genes (12): IFNAR2, PLEKHA4, TAC4, TMEM65, DPP9, KANSL1, ABO, FOXP4, RPL24, LZTFL1, OAS1, RAVER1

Column: 41586_2021_3767_MOESM6_ESM.xlsx-Supp_Table_2_-_OLD-Unnamed_15
Caption: This file contains Supplementary Tables 1-13; see main Supplementary Information PDF for table titles and summaries
Genes (10): OAS1, DPP9, ABO, KANSL1, NXPE3, TMEM65, CXCR6, FOXP4, IFNAR2, ICAM5

Column: 41586_2021_3767_MOESM6_ESM.xlsx-meta_results_extended_with_all-Unnamed_11
Caption: This file contains Supplementary Tables 1-13; see main Supplementary Information PDF for table titles and summaries
Genes (15): DNAH5, RAVER1, SCN1A, FOXP4, OAS1, IFNAR2, LZTFL1, TAC4, TMEM65, RPL24, THBS3, PLEKHA4, KANSL1, DPP9, ABO

Column: 41586_2021_3767_MOESM6_ESM.xlsx-meta_results_extended_with_all-Unnamed_15
Caption: This file contains Supplementary Tables 1-13; see main Supplementary Information PDF for table titles and summaries
Genes (12): TMEM65, KANSL1, IFNAR2, OAS1, DPP9, DNAH5, NXPE3, ICAM5, FOXP4, THBS3, CXCR6, ABO

Column: 41586_2021_3767_MOESM6_ESM.xlsx-Supp_Table_5_-_phewas_colocaliz-Unnamed_8
Caption: This file contains Supplementary Tables 1-13; see main Supplementary Information PDF for table titles and summaries
Genes (11): GBGT1, TYK2, CACFD1, ICAM3, SURF6, ICAM5, AP1M2, ABO, OBP2B, SLC44A2, SURF1

Column: 41586_2021_3767_MOESM6_ESM.xlsx-Supp_Table_5_-_eGenes-Unnamed_2
Caption: This file contains Supplementary Tables 1-13; see main Supplementary Information PDF for table titles and summaries
Genes (25): IL10RB, LRRC37A2, IFNAR2, TULP2, PLEKHM1, OAS3, ARHGAP27, DLX3, OAS1, HSD17B14, NSF, SENP7, KANSL1, ARL17A, XYLT2, PLEKHA4, PDE4A, OBP2B, PPP1R15A, ABO, FOXP4, WNT3, ARL17B, MAPT, LRRC37A

Column: 41586_2021_3767_MOESM6_ESM.xlsx-Supp_Table_7_-_Lung_eQTL_Consor-Unnamed_10
Caption: This file contains Supplementary Tables 1-13; see main Supplementary Information PDF for table titles and summaries
Genes (9): OAS1, ABO, IL10RB, IFNAR2, ARL17A, OAS2, MAPT, WNT3, PLEKHM1
